Paper: PMC9288387
Gene lists read by software from the paper's tables and supplementary files (Rummagene). Names were converted to human gene symbols, whatever the organism studied; row order is not kept.

Column: 401_2022_2440_MOESM7_ESM.xlsx-MG_mouse_Hickman_2013-Dataset_Hickman_et_al_2013_DOI_10_1038_nn_3554; 401_2022_2440_MOESM7_ESM.xlsx-MG_mouse_Hickman_2013-Unnamed_1
Caption: Supplementary file7 Comparison of differentially expressed genes and proteins in the occipital gyrus of ALSP patients to published datasets (XLSX 43 KB)
Genes (9): LAG3, CX3CR1, LY86, CSF1R, TREM2, P2RY13, GPR34, TMEM37, P2RY12

Column: 401_2022_2440_MOESM7_ESM.xlsx-MG_adult_human_Galatro_2017-Dataset_Galatro_et_al_2017_DOI_10_1038_nn_4597; 401_2022_2440_MOESM7_ESM.xlsx-MG_adult_human_Galatro_2017-Unnamed_1
Caption: Supplementary file7 Comparison of differentially expressed genes and proteins in the occipital gyrus of ALSP patients to published datasets (XLSX 43 KB)
Genes (32): HAAO, UBA7, NCKAP1L, LY86, GPR34, ATP8B4, BTK, P2RY12, BIN2, PLD4, MPEG1, SIGLEC10, MSLN, APBB1IP, HAVCR2, UCP2, SLC17A9, MX2, DHRS9, RGS10, AIF1, CSF1R, TMIGD3, CLEC9A, CX3CR1, TREM2, ACY3, OLR1, ZMYND15, P2RY13, CARD9, ADAM28

Column: 401_2022_2440_MOESM7_ESM.xlsx-MG_human_PFC_Zhong_2019-Dataset_Zhong_et_al_2019_DOI_10_3389_fnagi_2019_00328; 401_2022_2440_MOESM7_ESM.xlsx-MG_human_PFC_Zhong_2019-Unnamed_1
Caption: Supplementary file7 Comparison of differentially expressed genes and proteins in the occipital gyrus of ALSP patients to published datasets (XLSX 43 KB)
Genes (33): BIN2, HAVCR2, XBP1, AIF1, ADAM28, OLR1, PLD4, SYNE2, RBP1, MPEG1, RGS10, NCKAP1L, CX3CR1, OAS1, ACY3, SIGLEC10, APBB1IP, FABP7, ATP8B4, P2RY12, TMIGD3, GPR34, CSF1R, NAGA, FES, SRGN, TREM2, JUN, DHRS9, LY86, UCP2, P2RY13, P2RX4

Column: 401_2022_2440_MOESM7_ESM.xlsx-MG_human_PFC_Zhong_2019-Unnamed_6
Caption: Supplementary file7 Comparison of differentially expressed genes and proteins in the occipital gyrus of ALSP patients to published datasets (XLSX 43 KB)
Genes (13): ITGAM, AP1B1, RPS15A, ANXA5, TUBB3, CYBB, MPP1, LCP1, DOCK4, PTPRZ1, GSTK1, ABHD12, APOE

Column: 401_2022_2440_MOESM7_ESM.xlsx-MG_MS_Van_der_Poel_et_al_2019-Dataset_van_der_Poel_et_al_2019_DOI_10_1038_s41467-019-08976-7
Caption: Supplementary file7 Comparison of differentially expressed genes and proteins in the occipital gyrus of ALSP patients to published datasets (XLSX 43 KB)
Genes (11): PCK1, NRARP, STC2, FRMPD2, ACKR1, MT1G, TUBB6, ANKRD37, PEAR1, CXCR4, TGIF1

Column: 401_2022_2440_MOESM7_ESM.xlsx-MG_MS_Van_der_Poel_et_al_2019-Unnamed_6
Caption: Supplementary file7 Comparison of differentially expressed genes and proteins in the occipital gyrus of ALSP patients to published datasets (XLSX 43 KB)
Genes (10): ARHGAP10, FCGBP, CHI3L1, SMO, UBA7, STAB1, BCAR3, CSF1R, S100A12, GPR146

Column: 401_2022_2440_MOESM7_ESM.xlsx-MG_AD_Srinivasan_et_al_2020-Dataset_Srinivasan_et_al_2020_doi_10_1016_j_celrep_2020_107843
Caption: Supplementary file7 Comparison of differentially expressed genes and proteins in the occipital gyrus of ALSP patients to published datasets (XLSX 43 KB)
Genes (11): S100A4, RIMS2, RFX2, CLDN15, ATOH8, ZBTB8B, SMIM3, RUNX3, TGFBI, EMP2, CHCHD5

Column: 401_2022_2440_MOESM7_ESM.xlsx-All_ECM-NABA_MATRISOME_Nabe_et_al_2016_https_doi_org_10_1016_j_matbio_2015_06_003
Caption: Supplementary file7 Comparison of differentially expressed genes and proteins in the occipital gyrus of ALSP patients to published datasets (XLSX 43 KB)
Genes (63): SFTPD, TGM2, SRGN, P4HA2, PODN, CLEC2B, SERPINH1, GLDN, WFIKKN1, CRISPLD2, PSPN, ANGPTL4, COL24A1, CHADL, WNT5B, SVEP1, COL15A1, INHA, HGFAC, ADAM28, FGF8, ADAMTS9, C1QL2, GDF7, SEMA3B, P4HA1, CCL2, ANGPT2, SEMA3F, ADAMTS2, SFRP1, COL27A1, MMP23B, TECTA, BMP4, COL9A3, COL1A2, CD109, VCAN, PCOLCE, LGI2, CLEC1A, S100A10, PLOD3, FGF17, TGFBI, WNT7A, SERPINE1, AMH, CHAD, CSF1, TGM1, BMP8B, PGF, CLEC9A, S100A4, VEGFA, CTSO, SERPINF2, ADAMTS14, PRELP, VWA3A, P3H2

Column: 401_2022_2440_MOESM7_ESM.xlsx-All_ECM-Unnamed_5
Caption: Supplementary file7 Comparison of differentially expressed genes and proteins in the occipital gyrus of ALSP patients to published datasets (XLSX 43 KB)
Genes (15): NELL2, LGI1, SERPINA3, BCAN, AGT, CSTB, LGI3, ANXA5, WNT3A, TGM2, EGLN1, S100A1, SPARCL1, CSF1, RPS15A

Column: 401_2022_2440_MOESM7_ESM.xlsx-OL_Lein-LEIN_OLIGODENDROCYTE_MARKERS_Lein_et_al_2007_DOI_10_1038_nature05453
Caption: Supplementary file7 Comparison of differentially expressed genes and proteins in the occipital gyrus of ALSP patients to published datasets (XLSX 43 KB)
Genes (10): OPALIN, NRBP2, ERMN, MAL, CA2, TPPP3, HMGCS1, MOBP, MAG, OMG

Column: 401_2022_2440_MOESM7_ESM.xlsx-OL_Lein-Unnamed_5
Caption: Supplementary file7 Comparison of differentially expressed genes and proteins in the occipital gyrus of ALSP patients to published datasets (XLSX 43 KB)
Genes (5): GPM6B, PTGDS, RPS15A, APOD, NDRG1

Column: 401_2022_2440_MOESM7_ESM.xlsx-OL_OPC_Lake_2017-Dataset_Lake_et_al_2017_DOI_10_1038_nbt_4038; 401_2022_2440_MOESM7_ESM.xlsx-OL_OPC_Lake_2017-Unnamed_1
Caption: Supplementary file7 Comparison of differentially expressed genes and proteins in the occipital gyrus of ALSP patients to published datasets (XLSX 43 KB)
Genes (8): ZFYVE16, VCAN, PDZRN4, KCNH8, MOBP, CARNS1, TMTC2, ZNF536

Column: 401_2022_2440_MOESM7_ESM.xlsx-OL_OPC_Lake_2017-Unnamed_6
Caption: Supplementary file7 Comparison of differentially expressed genes and proteins in the occipital gyrus of ALSP patients to published datasets (XLSX 43 KB)
Genes (6): RPS15A, SIK3, PTGDS, PTPRZ1, SLC24A2, BCAN

Column: 401_2022_2440_MOESM7_ESM.xlsx-Reactive_astrocytes-Unnamed_6
Caption: Supplementary file7 Comparison of differentially expressed genes and proteins in the occipital gyrus of ALSP patients to published datasets (XLSX 43 KB)
Genes (5): RPS15A, SYNM, HSPB1, GFAP, VIM

Column: 401_2022_2440_MOESM7_ESM.xlsx-Astrocytes_human_PFC_Zhong_2019-Dataset_Zhong_et_al_2019_DOI_10_3389_fnagi_2019_00328; 401_2022_2440_MOESM7_ESM.xlsx-Astrocytes_human_PFC_Zhong_2019-Unnamed_1
Caption: Supplementary file7 Comparison of differentially expressed genes and proteins in the occipital gyrus of ALSP patients to published datasets (XLSX 43 KB)
Genes (16): ALPL, JUN, P4HA1, HSPB1, SLC39A12, HMGCS1, HES1, FAM181B, GFAP, MT2A, MT1E, AASS, TRIM47, SPRY1, FABP7, SLC6A1

Column: 401_2022_2440_MOESM7_ESM.xlsx-Astrocytes_human_PFC_Zhong_2019-Unnamed_6
Caption: Supplementary file7 Comparison of differentially expressed genes and proteins in the occipital gyrus of ALSP patients to published datasets (XLSX 43 KB)
Genes (23): SNX3, ANXA5, VIM, PTPRZ1, RPS15A, CLU, AGT, C2orf72, LGI1, HSPB1, DKK3, BCAN, RCN1, TUBB3, HADHB, PDLIM5, AQP4, ABCD3, SFXN5, GFAP, APOE, PSAT1, SPARCL1

Column: 401_2022_2440_MOESM7_ESM.xlsx-Astrocytes_mouse_Lein-LEIN_ASTROCYTE_MARKERS_Lein_et_al_2007_DOI_10_1038_nature05453; 401_2022_2440_MOESM7_ESM.xlsx-Astrocytes_mouse_Lein-Unnamed_1
Caption: Supplementary file7 Comparison of differentially expressed genes and proteins in the occipital gyrus of ALSP patients to published datasets (XLSX 43 KB)
Genes (5): CLDN5, STAB1, ID3, GFAP, LYZ

Column: 401_2022_2440_MOESM7_ESM.xlsx-Astrocytes_mouse_Lein-Unnamed_6
Caption: Supplementary file7 Comparison of differentially expressed genes and proteins in the occipital gyrus of ALSP patients to published datasets (XLSX 43 KB)
Genes (9): GFAP, APOE, BCAN, RPS15A, AQP4, ITGAM, PRDX6, CLU, SPARCL1
